Paper: PMC12832541
Gene lists read by software from the paper's tables and supplementary files (Rummagene). Names were converted to human gene symbols, whatever the organism studied; row order is not kept.

Column: fphar-16-1716863.nxml-TABLE_2-miRNA_target
Genes (7): BAX S100B ARL2 TLR2 SOCS2 FOS PDE4D
